Paper: PMC4982505
Source: Rummagene, which extracts columns of genes from supplementary tables. Genes are given as human symbols even where the study used another organism, and not in the table's order.

Column: ott-9-4887.nxml--Gene
Caption: and S100A8 overexpression cells treated by etoposide at 300 ng/mL for 12 hours (Figure **5**)  Genes downregulated in pLVX-S100A8 cells compared with the control group treated with etoposideFASTKBADNOTCH2FADDNFKB2ACVR1BHIP-1XIAPDAPK3MOAP1VCPCEBPGNUPR1DEDD-2MTCH1BIDSTK17ASIVA1PLEKHF1MSH6DAPK2MAP3K10PPP2CARPS3AMAPK8IP2CASP8AP2IFI6RTN4TRAF2BAXCBX4POU4F1DBPATFMYO18ASART1
Genes (34): ACVR1B, BAD, BAX, BID, CASP8AP2, CBX4, CEBPG, DAPK2, DAPK3, DBP, FADD, FASTK, IFI6, MAP3K10, MAPK8IP2, MOAP1, MSH6, MTCH1, MYO18A, NFKB2, NOTCH2, NUPR1, PLEKHF1, POU4F1, PPP2CA, RPS3A, RTN4, SART1, SETD2, SIVA1, STK17A, TRAF2, VCP, XIAP
